Source: Rummagene, which extracts columns of genes from supplementary tables. Genes are given as human symbols even where the study used another organism, and not in the table's order.

Genes (2228): ARPP21 MAEA POFUT3 HOMER3 PLA2G4B RALGDS CHRDL2 EIF6 PAG1 CNTFR MPIG6B ZBTB12 GAPDH CREB1 DLX6 KIR2DS4 PTAFR PSORS1C2 STAU2 RGS6 PIK3R6 NUDCD3 NFE2L1 LIM2 SSTR3 GMEB2 LAMP3 TMEM86B ITPK1 SLC39A11 DBR1 SCUBE1 RIPOR1 ABCF2 CEP63 ZNF217 KLHL24 AKAP13 CRB2 APOL3 PRDM14 SLC6A17 LGALS4 WT1 ZNF507 SCRG1 SEMA6B TBC1D20 GAD1 TMEM64 WDR5 PLEKHG2 ATP5F1D RAB24 RAVER1 IFNAR2 MAPK8IP1 RAB20 HAAO RGMA ELAVL2 MKX LTA4H RANBP17 CEP72 YWHAB CREBBP NEDD4L ASGR2 DMTN SLC35A4 KLK10 KLK4 POU2F2 ZNF462 SFT2D3 CELF6 DPEP3 TLR2 RAX2 CACNA1B COL6A2 DZIP1 EPS15L1 KLHL26 TMEM37 RAP1GAP2 ZNF77 FAM131A ZSCAN31 GSDMD DENND2A POU4F1 MLPH ARPC2 LNX1 WDR18 BAIAP2L1 BCL7B ING4 KCNC2 DSCC1 RPS23 ZNF471 DCLK2 CYP26C1 CD7 ELOF1 EIF2AK4 VSX1 RINT1 RNF103 SAE1 TIMM10B PTRH2 MAEL NOMO2 ZNF236 RMND5A ELF5 CDCP1 ZNF385A BUD23 JMY CHRFAM7A ZC2HC1A OPCML ACADVL TMOD1 RNF149 MIXL1 NCAM2 MC2R LTO1 ZNF418 AP1S1 ZZZ3 ZNF658 MRM3 CD37 COL23A1 DHRSX TM9SF4 PON3 INO80 SFN CD226 COXFA4 LSS MRPL21 PCDHA12 C1orf162 PPFIBP1 ANXA6 PRMT7 PTPN18 FAM117B EPHA2 HSDL1 LINGO1 ULK3 MBP CHD7 FOXS1 TRAP1 KIAA1217 PHF11 ZBTB21 HCK ZFP36 RPL17 ZFHX2 C19orf18 EYA2 RAP1A IGFBPL1 ZNF653 CORT NR2E1 MLXIP USP44 HDAC7 NCOR2 NCOA3 LYPD3 DHX58 APLP1 NXN DPYD CBX6 AMMECR1 TNFSF14 GLS2 KRT17 CTPS1 LATS2 CPD ENTREP3 SMAD9 LIPA ADAM8 PAQR8 KCNA7 TEFM ZMIZ1 DMWD SGPL1 RNF167 REXO1 LITAF ACSS2 AKAP8L RANBP3 MOSMO SUCLG2 VPS18 TFAP2C WNT11 SLC49A3 CLDN15 NME6 C11orf24 SDF4 CA6 ZFP82 LMBRD2 OR2L13 PPP1R12C TNFSF9 TRERF1 DUSP3 PCM1 TMPO NLRP3 ZNF660 CCR4 SURF2 XPNPEP1 PNCK KCNS1 RAI14 TFAP2A PIGU PRRG4 LIMS3 APC2 MTNR1B GABBR1 MCF2L CLEC11A UBE3A ZSCAN25 ADAMTS20 GRHL1 DIP2C SUPT20H ZNF678 SNX9 ZDHHC19 CHD8 MMP24 ST3GAL4 DTNB RAMP3 PER1 ADRM1 ARHGEF10 MAS1 ZFAT MB SLC6A4 B4GALNT3 CNP MC3R QRFP ZXDC CH25H SYNCRIP BICD2 TACC2 VPS13D SIRPA ITGB2 MYNN SCN2B NNAT SIAH1 IQGAP2 PAGE2 ECE1 BLVRA FURIN DDX47 MED7 KCNC4 LEF1 KCNA2 HSP90AA1 AHDC1 PAPOLB PALD1 GLIS1 ENHO IFT27 PTOV1 RNF26 PLCE1 SNRNP70 ADAMTS10 PXMP4 CEP57L1 MXRA7 HOXC13 H1-8 GNAZ GPR61 PDLIM1 LEMD2 VASH1 SLC8B1 OTX2 FAM86B1 DYNLT2 MYL11 CDC27 COMMD10 SLC22A17 PWP2 HTR4 CACNG7 AP1M2 PFKFB3 ZNF322 PRKAG2 SLC31A2 STK32C DPP6 FOSB RIOX2 APCDD1 XXYLT1 TLL2 CDH2 SGCA EVX1 NRK NFE2L3 XKR8 C6orf118 KCTD1 WDR31 DOCK1 GNB1L EVL CSNK2A1 SLC25A12 NR1D2 FOXA2 LST1 BCL6B SMG7 TNK1 MYLIP BARD1 CATSPER1 TMPRSS12 CLYBL ZNF132 ELL2 MARCHF10 TPPP3 RASGRP1 ARMC8 GP5 PKD1L1 SUMO3 NIF3L1 TENT5A GUK1 REEP1 PROP1 SETD6 ZNF428 OSBPL10 CHST2 PSEN1 SPTBN2 CIMIP1 PEX6 ZHX3 TRIM11 PIP5KL1 ADAT1 ZNF582 N4BP2 TUFM OLA1 SLC35A3 ERC1 ARMC12 MYH9 FBP1 ARRB2 BUB1 SEPTIN4 CARHSP1 CLASRP CEP15 RTN1 GNG4 RACGAP1 DPH5 ZNF558 ADCK2 HIC2 GRAMD2A MORF4L1 GJB2 SBNO1 BHLHA15 RFFL CPT1B MRTFA SACS CTAG2 CLMP PCDHA6 PSMD1 KIAA1549 RABIF AS3MT TRIM24 TAL2 PSME4 RAPGEF5 NRCAM JAK1 PRKAR1B BCR MRPL36 DNASE2 B9D1 DMRTC1 ZNF576 TCOF1 KLF11 KLK5 NLK HCAR1 CASP8 IFRD1 DPH6 SFXN4 DRP2 DGKZ DSP TRMT10B GOLGA3 WNT10B HMGCLL1 MPL HAUS8 ZNF665 FDXR CROCC TBCD CLDN14 GNB3 STH MEAF6 NEFH HDGFL1 TMEM121 SLC25A25 PCED1B NPAS2 PTPRS C1orf56 MYL9 TESMIN SASH3 SPANXB1 NKX2-1 PRIMA1 KRAS SPOCK1 MAP3K6 ACOT9 NELFA GRK2 OXT CRYGC CBX7 SPCS2 RCOR1 PRMT2 TTC39A TXLNA TNPO2 DVL3 SERPINA12 BMP8A NKX3-2 AP2A1 EPB42 STK33 NUMBL REST SNCB B3GALNT1 DGKI PCDHA13 PHACTR3 IPO8 STK24 ANAPC4 EIF5A2 KCNK10 FKBP10 RYK RCC2 ARHGAP25 KIF2B FOXD4L4 KLHL29 FRY TEF RORA GNPTG FGD2 FBL SLC2A13 HEATR9 SCML4 RAB43 CHAF1B MICAL2 KCNIP2 XG PIGC CTRC RPP30 XYLT2 WNK3 BACC1 SYNGR1 LRRC51 GALC SF3A2 BCL2 AKAP1 FAM194C TNFRSF19 CORO6 OPALIN AJUBA UBXN4 SMN1 ZNF18 INPP5A SLC40A1 FRG1 CMTR1 SPTBN4 AUNIP SPSB4 NDEL1 CFAP46 HEYL CD34 APOBEC2 FBXO46 PLB1 SDK1 PDP2 UBE2O DHX16 KCNF1 BOK ATXN7L3 CALHM1 MEX3B IQSEC1 TTC7B MEIS3 NDUFAF1 P3H3 PGF MON1B IZUMO4 ZNF610 SEMA6A CSNK1A1L C15orf40 SSBP4 SPATA13 DCBLD1 TCEA2 PXK INSIG1 SCRN1 LDB1 SRCAP IL12A UBL7 TMEM91 RPL26L1 EPC1 CD81 PCDHGB6 DEDD PDLIM3 TRAPPC10 SLC30A3 RGS10 MSI1 PACSIN2 CMTM7 CDC73 H1-10 HOXD10 RFX4 AACS SOCS5 TIAM2 CALN1 IL17D DPYSL3 MUSK SPG21 ITGB5 ZNF581 CENPW RAD23B XRRA1 CSF2RA LUC7L3 XIRP2 FOXD1 DMRT2 TLX3 ATPAF2 SWAP70 NUP210 CTBP2 LRBA FAM20C MORC1 USP21 KLK3 ISL2 GNG8 MYO15A ELMO3 ZDHHC13 PDE7B DNAJC5G CMTM6 PCGF3 SNAPC5 LXN ZMYND15 ZNF260 BMP2 PHLDB1 BCL2L14 LHX3 HK2 AGAP4 TGFB1 PSMC5 ZNF580 NRAS CREB3L2 BTBD16 SYVN1 SLC3A1 TEAD4 IFT38 CYP27A1 CAMTA1 PRKACG RNF180 PCBP3 TRIM45 KIRREL1 VANGL1 CAMK1 HELZ2 PLEKHG6 MEIS1 PDE4C LUZP4 NREP VGLL3 CYFIP1 CUL1 PRLH ZNF319 ALOX15B ZNF585B ASRGL1 ERGIC1 QSOX2 PABPC1 FKBP4 ZNF556 DPH7 HEG1 PASD1 GAB1 ARSA SLC25A40 PCDHB3 DMRTA2 RGS8 RAB29 RPS6KA1 ENPP7 SORL1 SIL1 TSPAN3 GPR52 ZNF396 ISLR DNAH17 CYB561 CDC25B KCND2 ZFP37 PRND ICAM4 PTCH2 TIGAR SERPING1 ARNT2 NUP153 DIPK1B FMOD MRPL14 EXOC3L2 NXPH3 EN1 GNA12 ERMP1 MYL6 KCNH6 GNAL GSTM3 TBC1D14 ACTN4 GPR45 CXXC1 GUCA2A PCDHGB1 F2R HES7 MDGA1 IL12RB2 LAIR2 FAM222A TDRD10 NCK2 HAS1 PAFAH2 NDUFAB1 TOB1 LY6G5B TMEFF1 HMGN1 CYS1 MGAT1 TOX2 SPG7 ADAP2 TMEM74B RGS20 TM9SF1 SENP3 LYN DOP1B PSENEN TLE5 AHR COL18A1 LDHC PCDHB6 TSPAN9 FOXN3 GRB10 CNOT12 VRK3 MGAT3 MARCKSL1 DGAT2 UBE2Q2 CPQ RECQL4 C1orf210 ZNF395 ADAM30 SKIL SNX20 MN1 GOLGA8A BRDT OBSL1 TTLL1 FBXO38 JAKMIP3 C1orf198 RB1CC1 FRMD1 ATP2B2 SPOUT1 NTAN1 TTC33 LNPEP RGS12 NACC1 TAF1 RNF213 ZNF34 HELZ INSL6 STEAP3 CMIP AP3M2 GNS RPAP1 TMEM86A CBLL2 PPP1R14A ADAMTS13 RELL2 SYT5 SIX1 GDNF SZT2 RNF113B RBCK1 ACAA2 CTNNB1 SDR16C5 MMEL1 LIG3 LRP5 KCNIP1 ZIC4 REG4 SAPCD1 HSH2D OTULIN NUB1 TPD52L3 SLC17A9 ATP6V1C2 TACSTD2 MTHFS NOVA2 SH2B3 FRMPD1 FAM53B INPP4A ALKBH6 ACOX1 CCND2 ABCA7 SLC15A1 ZDHHC20 TTYH1 DISC1 GP1BA KPTN SULF2 ANKRD37 RAPGEF1 GPR4 RAVER2 YPEL2 HUNK BACH1 POLD1 PDPK1 RPS13 EPHX3 TOP1 MAPK8IP2 SRPK2 INTS15 SNRPB PRPF39 MBNL1 CDK5RAP3 PPP1R3F ANGPTL2 CHD2 STAG1 CNTN4 PDE4A ELAVL1 CLN8 ENAH ARL4A HAND2 NFS1 VPS37B KLK8 LLPH KNDC1 PIGG ANKRD13B LONRF1 SAAL1 GOLGA7 SESTD1 SIRT5 ADRB1 CAPN3 HERC2 KLK14 NPHP4 TLCD3A SHTN1 NRIP3 MED31 ATP1A3 CYP1A1 DGKA GATAD2A TRPV4 NFATC2 RBM3 TNS3 DIDO1 ATP23 CBX2 ACTL6A SUSD1 DHX35 APTX RBM33 IGSF9B DYRK1A GHSR H6PD NEK3 FLNB WNK2 CASS4 LRRFIP1 FERMT1 UBAP1 ZNF529 TRMT9B FAM156A DVL2 CLDN11 MED12 PPP1R1B SLC45A4 TMC4 FCMR ATP5MF NAGLU EIF2AK2 PAX5 DNM2 C22orf31 FBRS NFKBIB TWIST1 CRACR2A NHLH1 CAMKK1 SLC4A5 TXN2 GFRA2 NEU1 OSM KCNC3 SMOX VPS25 MATCAP2 ERG KLK1 USP45 GORASP2 ABCA3 PSME3IP1 RARG MICAL3 RGL3 LIMS1 RFPL3 KCTD18 RBBP6 INPP5F RBSN SRP68 CYP4X1 CPT1A SH3BP4 TMTC4 MTURN RPS8 P4HA2 CCDC174 ZBTB38 SDC3 CTU1 TMEM97 C17orf67 BRSK2 DCAKD PLA2G4F HMGA1 FHIT GCNA GGA1 PRDM2 CNDP2 RGL4 FAM167A ZNF565 CSNK1G2 PKNOX2 NDUFS7 CS HSPG2 BAGE5 PSD3 NFIX CPN1 EIF4G1 FERMT3 PRAM1 CIMAP1D COL16A1 TMEM41A APP LAMC1 HOXC10 YAF2 MIA VSTM2L MTSS1 SETD4 DGCR8 MAST2 SLC11A2 SCIN PRR23E VPS35 ZMAT3 ADAMTS17 PTK7 DESI2 GAS7 HEXB LARP4B FNBP1 DNAI2 OR2Y1 AAAS SLC16A5 CCSAP GRAP IRF5 DDR1 POU4F3 TEX2 CPT1C SERTAD4 SCUBE3 CACNG8 RPP40 NOD2 SMIM11 FGFR4 SST ACTL7A UCN2 TXNDC2 HOXC12 ZNF512B CCDC171 KDM5B DNAJB7 SNRNP200 GCNT2 PCDHGA5 HOXD12 TLR9 ZNF420 KRT28 ATP5MC3 EEF2KMT EPG5 AP3S1 PTGER1 CELF5 VHL PIERCE2 PMF1 LHX5 KLHL42 EXOC3 EHMT1 SLC23A2 DPPA4 GRHPR BSND SCO2 RSBN1L PIK3R5 GALP PAGE5 PHOX2B SEC14L2 ZNF572 PAXIP1 ACTR8 ZBTB46 ZNF320 FOXP3 PARP14 ATP8A2 SCN4A FBXO17 BRD1 SCGB1A1 HECW1 CNGA4 SLC7A10 RABL6 RHPN1 PC GREB1 ZNF621 ANK1 INHA KIFC1 TSHZ1 SLC27A6 SLC9A6 OSBPL9 GNG7 GSN SCAP DMPK AQP6 TTLL10 NKX2-2 TIMP2 LY6E MS4A10 PGBD5 CD200R1 ZIC5 MEIS2 INHBA CBL WIPI2 LCN6 RBBP8NL KL NCOR1 PSMA8 ARHGEF15 ZFR TADA1 ZDHHC17 NFX1 PLVAP NCOA6 ETS1 RBM14 ALOX5AP EVA1C GATA2 TIGD3 SPRY4 COL9A2 EAF1 GAS6 HENMT1 POLH MATK DENND6A TMEM184B PXDC1 ARHGEF7 PALMD ZNF74 ELP3 AGMAT ATP5MC2 SDE2 MTG1 ITGAE NPBWR2 GJB1 MYO18A ARHGAP35 CECR2 FAM131C RAB31 C8orf76 ZNF287 IGF2BP2 DPP3 CDH24 ZNF274 CCDC15 CLTA H1-6 SCAF4 PCDHGA6 DCUN1D1 IGDCC3 SP8 ARHGAP32 TJP2 DNAJA4 SMAD2 DCPS VARS2 GMDS UBXN6 PSMA1 NUP62 RILP ZNF398 USP2 NCF2 NKAIN4 ASIC2 DEFB119 SLC39A5 SH3PXD2B DUSP6 TIMM23 DYNLRB1 MYBPC3 ZMYND8 C3orf38 PPARA PRMT2IP BMP7 RNF207 FGD1 ZNF283 IL2RG ARHGAP17 FTL PCMTD2 PCDHB9 ZNF560 PPM1D RASGRP4 SUMO2 ZNF219 LAMA5 PPP5C DISP3 ITGA8 ZSCAN18 KIF1C TGM2 SLC45A2 PPP6R3 LYNX1 ELAVL3 SMPD3 ATAD1 KLF17 HOXB6 COASY RAB3B CABP7 PODXL2 RIMS1 SCN5A CPNE1 PRSS8 ARAP1 SPEM2 FYN PSMC1 ELL TIMM13 KSR1 C6orf163 AKT2 TXNRD2 C21orf58 DMRT3 LGI2 PCGF2 ADPRHL1 KDF1 SH2D5 MYBBP1A GGT6 KRT86 GPR155 TRAPPC6A SRP14 PTPN20 DMKN ECT2 SLC6A12 EDAR SLC26A9 DNASE1 CIDEA COL27A1 LIF EFR3B SMC5 ACSBG2 STAT1 SLC17A7 MYO5A CFAP58 RNF7 TFDP1 RABGAP1L COL7A1 SOX17 SUN1 JPT2 TSPOAP1 RPE65 NF2 EPHB3 ST14 RPH3AL FBXW7 HNRNPUL1 ATP2A3 TTC12 ASPHD2 CAV1 MAFF VAX2 SH2D4B CLN5 MCPH1 CTSH TFCP2 PLPBP SALL4 PNPO SPEG GAB4 G0S2 NTSR1 GPKOW CSNK2A3 ENO3 SPIRE1 KLHL17 TRAF2 IZUMO1 TRIO ERAP1 FSAF1 LENG1 GSDMB FBXO42 MXI1 SSBP2 ATP9B KRTAP12-4 HOXD4 KANK1 CELF2 RSPH3 DCST1 SPN CYB5D2 SNX24 FBXL2 SCRIB PIK3R1 SREBF2 NFIL3 HOXA9 TMEM255B SPRYD3 INTS5 TMEM107 SMURF1 NNMT PRRG3 AKNA LAMA3 MTCL1 PITPNA HK3 MC1R SLC2A10 MLX PRTFDC1 CDX1 GPR161 SDAD1 AGO1 AMDHD2 LIFR SYCE1 ARFGEF3 SH3PXD2A KLC3 ASPHD1 PPOX AKAP10 MT1H LRRC71 PIANP ROBO3 GPR75 ZNF407 ZNF677 PTPN1 CFC1 NAV2 SPI1 ZBTB9 LIME1 CTPS2 CPNE7 FGD3 AVPR2 DCTN3 CFAP184 ZFYVE27 LSR MMP14 PCDHGA9 CPN2 MUCL3 TTC3 CDCP2 RASSF1 PDZD2 CARD11 PXDNL CACNA2D4 NME2 FABP5 PREX1 CYP7B1 BCL2L11 LHFPL2 SPAG7 HPS6 ALLC RIMS4 SEC14L1 CAMTA2 ZNF12 FCHSD1 PMAIP1 TASOR C18orf63 RHBDL3 ANKRD23 RBM17 PTBP2 PPP2R2D MLC1 SLC38A2 PCDHB10 PHC2 TBC1D25 FASLG RASL10A TNIK PRUNE1 TMEM108 LHB BOC NR2E3 WNT7B CDK5RAP2 DBNDD2 DLK1 PDE4DIP SERPINI1 BAK1 ARTN ZNF527 ABHD17A POLD3 TNRC6C IGFL2 ATXN7L1 LDB3 VIPR2 USP54 CD164L2 KPNA6 FAM43A PTPN3 LRRC56 ASTN2 OCA2 INSM1 PSMC4 ARHGEF18 TCEA3 FN3KRP CDC16 ASXL1 PRICKLE3 POU4F2 SACK1C TMEM51 ZNF256 MEGF8 RFTN1 KIF5B AXIN2 TAF10 LRRC8D CD9 IL11RA FLOT2 SNAI1 KIF26B RPL18A IRF2 CHUK LIPC FSCN3 FAAP100 RAB40C PTP4A2 PTGIR UMODL1 DERL1 SULF1 AADAC NRGN CELF3 GABRR1 EBPL ELP5 SPECC1 PIGZ TBL2 IFT140 CLDN1 RAD51AP1 BCKDHA GINS4 PLCG1 TPM1 SLC22A3 VPS37C DHX34 SND1 RSPH1 FCER1G CTDSPL ISYNA1 POLR2F GIPC2 DLG5 ADI1 MAP6D1 REC8 ZNRF1 HOOK1 ARHGAP10 MKNK1 GRWD1 ALDH1L1 ZNF567 VSIR ZBTB40 IGF2 TCF15 PJA1 LRRC27 ERRFI1 RNASE7 ZNF630 CBLC MTCL2 NFIC DDOST NRN1L ENO2 LAMP2 ADCY1 AMPD3 ZNF623 DAPK3 H1-7 ITGAX ENO1 RCC1 CYTH2 PCGF5 TNK2 NR4A3 APBA1 CIC FTH1 CCL17 SIRAL2 SLA EFCC1 RIOK1 RGR KCNN4 PPFIA4 ZNF134 ST3GAL3 SF3B2 WDR82 KCNA4 ABRA RTEL1 SMAD3 TMPRSS3 NKX2-5 IQCN CHST15 SAFB2 IGSF22 CDC25A TRAF1 ZNF354B GREM1 PWWP2A TMEM94 TPRA1 IGSF9 SERPINB5 BARHL2 CLEC4A IRF7 MAGED4 GABARAP ELP6 CACNA1C HOXB2 POLR1A ZNF559 DNMT3A HTR1D TXNDC5 TMEM121B BEST2 SLC19A2 KCNA1 RBM6 MAPK9 UBE2V1 RSL1D1 BTRC RHOT2 TLDC2 FEZF2 AGFG1 SERF1B SEC16A GBA1 SOX10 STC2 TOMM40 SOX7 KANK2 LPIN1 CBX1 BLMH TXNDC11 MED10 ILF3 NEK11 MAD1L1 CLDN10 ACACA BOLA3 CLDN23 CACNG1 SPATS1 ELK1 SF3B4 B3GNT2 CERS6 MARK2 TERB2 TLNRD1 HS1BP3 OBSCN SOS1 URI1 UGT2B15 ECE2 VAMP2 F10 CORO2A SLC16A3 CFDP1 SYTL1 VAV2 RASGRF2 RNF183 EOGT STX16 DUSP16 CILP2 NBPF8 TNS1 CHD4 NOL3 TUBB6 RASGRF1 TPD52 SRGAP3 KCNJ4 ZNF382 EPHA4 USP49 ZNF71 SERPINE2 JPH2 ZNF574 RPS6KC1 NEUROD1 MFNG CADM4 PRKACA ZNF350 CNIH3 KRTAP10-4 DGUOK GORASP1 LDLRAD4 RASSF2 JCAD YIPF4 EPB41L2 MEST SLC35F2 ANKFY1 MYO18B CD47 RAB32 DLGAP5 ETFA CELSR1 ZNF671 MOCS2 FARP1 MAP2K6 OLIG2 IL3 RAB5C KCNS2 BPIFB4 KIAA0930 WDR1 TGFBI ATP13A1 HOXA1 CCN5 EPN1 MOBP NSD2 SNX33 KIF25 SRC KIFC3 CEP112 GATAD1 COCH NAPG KLK2 ADARB2 ENPP6 TUB NXPH2 SYN1 TBCEL RGPD5 ZC3H7B NKPD1 ZNF579 PAQR9 WNT2B KLF6 MORC2 IFFO1 ATP9A SEMA5B SMYD3 CFAP44 RMDN3 GALNT15 INTS1 PAK2 BTBD9 PRKD1 HSPA6 RAB41 POMT1 ZNF341 PHF19 H3C6 RUNX1 GAA HIPK4 AFF3 IL10RB DYRK1B AHRR SOX30 ATP6V1B1 KRTAP10-12 POLR3A SNAPC4 TRAK1 DBP CD59 NINJ2 PCDHGA8 TBX20 ZIM2 MAP7D1 CHD9 TBX4 CTAGE6 VCP SPTBN1 LDLRAP1 NDUFV3 C3orf52 OTOR AOPEP TMEM268 TRA2B LPCAT2 KEAP1 PCDHB4 ECRG4 CRYGD CSTPP1 ZNF496 PDCD1 BCL3 CNTNAP3 AHNAK2 PROX1 PCDHGA11 MTG2 DNAJC11 ENTPD6 DDX6 SLC2A5 NCOA5 MBOAT2 ZDHHC7 TAPBP FGF12 NIBAN1 ZNF691 ZNF438 TNP2 ATP11A GTSE1 UBE2G2 TECTA OMP CRIM1 SPATC1 SQLE BIRC7 HDLBP RIPK1 HOXD3 ARMH3 C20orf144 TMEM171 ANKRD60 WWP2 NEK6 PRDM15 ZNF48 FAM174C GPR37L1 LTBP4 CXCR3 HDAC11 ITPRIP SCAND3 SNORC CLEC10A BCL6 FAM81A ILRUN LSM11 OPRL1 UBR4 EGLN2 GYPC BTG2 VAV3 IL17B RFPL2 PMP22 CTCFL EXTL3 G6PC3 CCPG1 DDX17 PKN2 NSF HCRTR1 PLEK GZF1 AMIGO1 RPS6KL1 CMTM2 TAF7L ATN1 USP1 DENND1A CRTAM IMMT U2AF2 BST1 EMID1 ALPK3 GRAMD1A GATD3 MYOCD INO80C MTRES1 CHSY1 PCP4 AWAT1 PHYHIP XBP1 CLBA1 SLK TTC13 C3 GLI2 CAMSAP1 OR51D1 SPINT2 ZW10 LSM14B POU5F1 ZNF239 SLC4A3 HSPBAP1 SRD5A2 KLK11 ST8SIA3 PHF20 CDH4 SCT VAMP3 B3GNT8 PRKN CC2D1A PREPL POFUT4 NFATC2IP STRIP2 NCAPH C3orf62 RAE1 FOXC1 ZNF500 FSTL1 SLC13A3 LY6G5C ARHGEF1 CTNNBIP1 MRAP KCNAB2 E2F1 LPAR2 PCNX1 PARP6 SEMA3G ENTPD8 RPS16 SYNPO2L PGCKA1 PDE8B ILKAP MTMR7 LRRC34 TTLL3 LCOR FCHSD2 CALY MFSD1 TK1 ZSCAN5A HCN1 FFAR2 ART3 PEX26 LRRC7 DIPK1A RCN3 STRIP1 ARMC7 SPAG17 UVSSA NDST1 RAD9A TANGO2 RESF1 VPS53 TRIM13 PDE2A GSC RPL27A CCK SGK1 RRP36 UTP14C ZNF148 CLN6 LAG3 SERPINB6 FAM20B ROBO2 LMO2 MSRB3 PER2 ALDH3A1 ZNF639 DOCK10 GRK7 ZNF667 APBA2 HERC6 NEK10 UBXN10 ZSCAN22 ATP1A2 SPTBN5 ZBED1 DPF1 GPR153 DTNBP1 DUS3L RASL11B NCKAP5 POU2AF2 BNC2 MAPK6 LOC102724197 TSHZ3 BBC3 SLC22A23 PHOX2A CACNA1I PCDHB14 ACSS1 NPHS2 ZNF524 LGALSL RARRES1 SLC35H1 CRLF3 TFDP3 FGFR1 CDK16 JPT1 TCP10L GAREM1 EPB41 TRPC4AP PTGER4 RRP1 TBC1D8 TTBK1 SNX22 ADGRE3 ZNF687 BCORL1 PLEC NHERF2 ALKBH7 B4GALT1 SLC35D2 UBL4B CUL5 SYT3 CRMP1 QNG1 QTGAL TEX11 PRSS33 ERAS KLHDC4 PTPRF MLNR BTN3A2 ADORA3 NRBP2 ADCY7 SULT2B1 SP2 SLC22A16 EID3 SETD5 TYROBP TLE1 TDRD1 OLIG3 JARID2 DPY19L4 NAGPA RAB26 UBE2J2 SHOC1 ACY1 SGK2 HIF1AN PEX11G MAMDC2 BICD1 ZNF232 DOCK8 FEZ2 CDYL ELAC2 KRT5 NUP93 SS18L1 KIF16B EIF5A RASIP1 PLEKHG3 MAPK1 THOC3 GAS2L1 TRAPPC9 COL1A2 HOXA13 DENND3 DLX1 TAL1 DUSP22 POLR3B CTDSPL2 CRYAA NECAB3 AP5Z1 MAP1LC3A ARHGAP29 FAM168A DERL3 SLC44A3 ADCY9 RBP1 NENF KCNN3 SLC43A3 ZNF454 GJC1 LDOC1 EXOC2 SLIT1 PCNA HOXA3 PTGIS ZNF544 LGALS3BP MBD1 SH3D19 ELOVL5 GPR84 UBE2E2 LOXHD1 ANKRD7 TICRR AGTR1 PXYLP1 CCN6 DIABLO HOXA7 CEP192 TANC2 PIAS2 MNT TBC1D2B ALG9 FZD5 NDN NDUFS8 PTPRN2 DUSP15 USB1 CSRP3 FZR1 NR2C2 SOX15 TM4SF18 B3GAT2 GABRR2 IL11 TBR1 MTA2 DEK DPM2 MYL5 TARBP1 HDAC10 COG2 RBM26 CYP4V2 ZNF484
Column: 12864_2014_6396_MOESM58_ESM.xls-BTSC_meCcore-MGC52000

Genes (108): ABHD4 RTKN2 ZNF223 LMAN1 ERCC4 PTPRU ZBED4 TPD52L2 PPP5C CUX1 CHCHD7 KLHL20 CDK2AP2 FYRD1 PRDM4 SPDL1 ZDHHC7 NIPSNAP3A MINDY3 GINS3 CTNNBL1 ZNF133 METTL22 LHX1 FAM91A1 PSMD3 ALG14 CEP162 PRKCZ RALGAPB PLAG1 ESS2 MED30 ING3 CRBN SPAG6 OVOL1 AARS2 ABCB8 BCL2L11 EN2 RAD21 GLO1 DDX52 CNGA4 ASIC3 SYMPK TMTC2 FOSB GSTP1 ZBTB33 TENT5C TMED9 TM9SF4 ABHD16B NLE1 MTMR6 SENP7 LTO1 PSMB2 SMARCA2 BET1 NME9 LEF1 ATG9B MBIP YBX3 TMEM266 ISOC1 RBM19 PDE10A FBXO21 IFTAP SUSD4 MED7 GPATCH2L PITPNM1 BUB3 CCDC93 MICU3 AATF MRPS33 QSOX2 ATP8B2 DNAH7 MB21D2 CCDC14 TCEAL8 SPSB4 ADA ARMC8 MECR UNC45B PES1 CSNK2A2 UTP20 GNL2 INSIG2 DAD1 AMIGO2 TSPAN12 PTF1A OTOS ZNF202 FOXA3 PITRM1 ERICH1 PRPF18
Column: 12864_2014_6396_MOESM52_ESM.xls-promoters_and_genes-symbol
Caption: 48, 49, 50 and 51. Other bivalent promoter analyses are presented in Additional files **52**  Additional file 52: List of bivalent promoters and associated genes (H3K4me3+/H3K27me3+) in all five cell types. (XLS 30 KB)

Genes (559): LRRC8E MAP3K14 ALDOC TSPY1 CST8 CRHR2 RAB11FIP1 UBA1 RUNX3 CLPS SLCO2B1 CSAG1 CLEC14A CADPS SKOR1 DGKD SLC6A9 CD300LF SIGLEC9 FAM107A ACTL6B TEX12 MDGA1 ACSL5 LIM2 KLC3 HOXD3 C1QTNF1 HOXC11 RHBG LRRC25 SCRT1 SLA VIPR1 RRM2 OPN4 APOL3 ENTPD8 ITK ZNF500 VSTM2A HSFY1 DOK4 HTR1B ITGB2 RASGRF2 CALML6 GLT8D2 RBMY1A1 IFNW1 LTBR MASP2 SLC22A23 TXN2 AKAP6 HEYL NR4A1 STK24 AGR3 CDY2A TMIE ADAD1 SRRM4 CFAP251 MTHFD2L CCDC120 ETFB CLCC1 FOXS1 COX4I2 CAPN3 DNAH9 PRSS1 HOXB4 ARHGEF10L TNR LAD1 ARHGAP22 COL9A1 MIDEAS HAPLN4 SLC8B1 VWDE APBA2 PSORS1C2 BIN2 FBXO40 NFE2 PON1 GRAMD4 TPSAB1 C16orf54 FBLN7 SBNO1 CCN5 CHRNA2 GHRHR CCDC17 UPK2 CSF1R EDA MPIG6B OXGR1 SNRNP70 AKR7L ZNF454 CRYBB1 IGLL1 TLE6 PCK2 HYI OR4K17 KSR1 RAB42 BANK1 ECH1 PYGM ACBD7 UBE2U CDSN FAM151A CDH23 RLN2 CHRNA10 ACR RAI2 MOGAT2 LY6G6D EBF1 HIF3A ATP6V1C2 NEUROD6 CMTR1 DUOXA1 IP6K3 ATP8B3 FBXO47 FCN2 TGFBI IRF4 RAP1GAP2 DPPA5 PTCRA TCN2 DIO2 SPMIP6 CHRNE TNNT1 TRPC7 RPS6KL1 KCNQ1 STAT6 ACOT7 EPN2 SPSB1 AMBP SLX4 AQP6 SNCG AHI1 PRX RAP1GAP ITGB7 KRT75 ECHDC2 GARIN1A PLXNA2 AMBRA1 TNFRSF10C FAM222A KCNH7 HPCAL1 DPPA2 ACOT2 KRT10 AMIGO3 CAPN11 UBR4 ARHGAP17 EPHX1 CTSH RNF8 UBXN11 IFI6 THEMIS2 SLC27A2 OPN1LW DUSP26 IFNL2 KISS1 ANKRD34B CDKL2 GSDME RDH8 CTSE ATP1A2 SULF2 NOS3 ELL2 TRIO DENND3 PITPNA C11orf42 PCNX4 HOXB3 CATSPERG CRYBG3 BAK1 SYT1 CCDC149 P2RY6 TMEM125 DIRAS3 CSF2 CCDC74A ATF3 COL5A3 SPRN RBMY1J SAPCD1 SIT1 TACSTD2 MYCL HLA-G CD79B TRIOBP PDCL2 PLD4 SLC4A1 NCF4 GRK1 SLC25A34 CNP NPVF GSG1 CRB2 NR5A1 PPP1R36 KIAA1755 AP1M2 OCA2 CERS3 PGAM1 NSG1 NSD2 GPSM2 SLC30A2 S100A4 HDAC7 CRYGA IPCEF1 HGF IL34 SPINK9 BPIFA2 CASQ1 GALNT6 ALKBH4 VWA2 ANK1 ABCB9 DNAI2 HMOX1 SH3TC1 PDIA6 CAMP RFPL1 EYA2 ZNF586 SLC22A1 ZNF169 DAB2IP SP1 LRFN2 S100A5 PRSS2 DUOX2 DRD3 PTPRB INSL6 CCDC167 GPA33 RCN3 CDHR1 LCTL CD244 COL23A1 HTATIP2 SLTM RBMY1F C3 TAC1 RBMY1D MAPK6 NECAP1 RIN3 GSN ADPRHL1 TGIF1 LECT2 NCR2 GABRA4 P4HA3 OR14J1 HSD17B6 DOCK7 CHRNG HK2 ZFYVE28 TMIGD1 WDR72 RPP30 HBZ CHRNB2 RASAL1 C1QB MTSS1 PDE2A TAGLN ADRB3 SLC6A7 SLC7A4 PRY MAGEC1 LRRC15 DENND2D CKM UMODL1 NRTN NRXN3 CATSPERB CEACAM4 MFAP5 GNAZ DRC5 IRAG1 CEP170B CALHM1 KASH5 RAPSN ZNF775 CRYGB DPY19L2 CHRM2 CD37 ZSCAN25 SOAT2 PLSCR2 ZNF615 RBMY1E TTC39A TMOD1 CAMK2A TNIP2 OBP2A ISG20 GJB5 ZP3 CRYBA4 ATP6V0A4 OXT GALNT10 GPX3 ITIH4 LY6K ACTRT1 IRF6 ZWILCH ENOX1 TLL2 TRH LHX9 CATSPER4 CAPN5 C6orf15 ABCA6 SLC5A9 PCGF3 KCTD16 CIB4 FGFR4 LCE3D KCNN1 CCER1 IL23A SH2D3C PSORS1C1 DSTYK RADIL WBP2NL POU5F1 USP9Y GPHRB EPOR FLYWCH1 LTBP1 DIRAS2 RNF111 SULT1A1 TREH PPAN RNASE1 PIK3CG STRA6 TAF7L MYO1C LDB3 DHDH NIPAL1 MC2R TNFRSF10A LYPD5 KCNAB1 RNF113B SGK2 NUP93 DENND1A AGPAT3 VRTN SLC25A24 FOXP1 ASZ1 RBP3 BTN1A1 PM20D1 AP2A2 CENPU SLC15A3 UBE2J2 DPEP1 PRAP1 SV2B PACSIN1 IL2 GABRB1 SPEM1 DLEC1 WIPI2 RRP1 LRRN2 OR5AC2 ZBBX CCDC42 CA3 FRRS1L ZBTB46 RET IL36R MALL CD177 LMBR1 FTMT DPP6 GPR4 SZT2 RHBDF2 ATG9B RIOX2 TPRX1 CCDC141 CFB PLCXD3 GRM3 DAAM2 RNF123 FAP PLCB2 PEA15 ZNRF4 IL15 CLCNKA SACK1F LSMEM2 PTK7 PGS1 KIAA0930 SLC25A31 SPATA31A7 LTBP4 IL20RA DMGDH B3GNT6 ALPL LRRTM4 TMEM91 TRARG1 ADAMTS14 BCORL1 CRTC1 GJA4 ABCB1 CLEC1B VEGFD APOB WDR86 HSPB7 CLEC4C C1orf87 LSS DTYMK PXN NEBL CALN1 LCE3B CXCL5 S100A3 HSF5 GPR31 CFAP300 EVPL POU4F3 ACOT11 HSD3B7 XKR8 SAXO5 IL18 FCER1G FXYD3 TBCD DUOXA2 PDE6B RBMY1B TMEM255A SPINK1 SAP130 MC1R ITPRIP SCAF11 CALML3 SPOCD1 SLC25A42 ANKRD54 CDHR2 FCN1 ADAMTS20 DYSF TM6SF2 ABCB8 TCEAL7 BATF2 CSMD2 RAB37 CILP2 CXCL2 RSPH10B ARMC9 KLHL40 ANGPTL6 LVRN MAEA NGF SRD5A2 CALCOCO2 GPBAR1 SLC7A14 STEAP4 MMRN2 SCTR VSIG8
Column: 12864_2014_6396_MOESM23_ESM.xls-promoters_and_genes-symbol
Caption: are present in Additional files 14, 15, 16, 17, 18, 19, 20, 21, 22, **23**  Additional file 23: List of promoters and associated genes that are H3K4me3+ in fNSCs but not any type of BTSC (unique to fNSCs). (XLS 96 KB)

Genes (641): ACYP1 PSEN2 TCERG1 ELMO1 NCF2 FAAH TRPV4 STS SPMIP9 MEP1B TNFRSF1B PPFIBP1 PDE7B CEP55 NLRC4 CTIF BRK1 DMRT2 PLAC1 RBBP7 NAA30 ZBTB43 JAM2 FAM156A SLC35F2 TLE6 ERRFI1 CBR4 ITPRIPL1 RPS28 GLIS3 MTPAP CMTR1 RHCE ZNF326 NET1 CLDN5 WLS NUDT9 THADA ISL2 MTCH1 MACROH2A1 MTHFD2 ANKRD1 TRAM1 CAB39 ABRAXAS2 HOXD4 SYNJ2BP CCDC197 NHEJ1 ITSN2 AZGP1 LRP8 PACSIN3 ARMC9 WBP1 DAAM1 FGD6 KPNA5 NREP CLPB KATNAL2 LAPTM4A OSBP2 GPATCH8 MEGF8 PCGF2 SLC38A2 ALDH1A2 CTPS2 CORO2A RFC5 MEPE MRPS6 NSD2 SOX13 HOXD1 ARMCX6 GDF9 ELOA2 AMIGO3 CACNG6 GARIN4 RIBC1 HDAC8 NT5DC3 RASSF1 GUCA2A GDF5 UQCRQ YWHAZ TPD52 HBS1L FRMD3 EFCAB5 CHRNB3 KDM6A IWS1 STON1 WFIKKN1 MTX2 BCOR SLC16A2 PTGR1 SLC38A10 MOCOS WWC3 ADCK2 GPR173 ZNF706 SLC35D4 SLC35G1 TMEM229B CADM4 CTLA4 ATL2 TOR4A GAB2 HOXD12 TBL1X RAP2C TMIGD1 SFXN3 SOCS1 KIZ YTHDC2 HCAR2 TBX4 IGSF22 CSRP3 AMELX TCEAL9 CYB561 IRAK1 MALT1 STK38 MKRN1 AKT3 GPR34 RHD SYAP1 CNMD RUVBL1 NPHP4 ARHGEF3 CDK18 RNF145 ALG6 DCX KLRK1 CHIC1 ZAP70 TMSB10 ZNF600 KLHL8 TCP11L2 ADRB1 MRPL44 SCRT1 BTN3A3 LIF PSMD6 KHDRBS2 PRELP NYX RARB APOD EXOSC7 FCRLA CAMKK2 MKNK1 ARMCX3 AP1AR OAF NIN HTRA2 DOT1L LIPC PLEKHG7 GEMIN8 TCHP SOCS6 TMEM86A HOXD11 ENTPD4 SLC67A1 TMEM41B ZDHHC1 KCNE2 GPT2 SLC26A8 ZMYND10 BPNT1 RFC4 USP48 CYP26C1 SCMH1 NANS RNF123 DCTPP1 IFITM1 MED9 RGS8 SP110 RBMS1 USP14 BTN3A2 HIGD2B BECN1 NUP205 STON1-GTF2A1L C22orf31 ZUP1 MAPK14 B3GNT6 PBX3 TPM3 ALKBH8 AR LY6G6D PROZ KLHL15 AQP6 MAP7D2 P2RX6 PDE4A MLLT6 SLC23A1 PPP1R17 FLRT1 RPS6KA1 TOX2 HOXD8 VEZT HELZ2 FHL3 PEX7 RAB11FIP4 SLC7A13 NAT2 LRRN4CL ANGPTL2 ARSG RPUSD2 SLC8B1 PPIL4 H6PD CCND3 ZNF184 LYZL1 ASCL3 PMEL RTKN ATG16L1 ARHGAP19 PBDC1 DDX3X PLEKHG1 ALOXE3 CCNY BMX VAMP1 AP1S2 KCNG3 SLC34A2 LSMEM2 ASB11 ATP6AP2 ZP4 XRN2 RPL31 CLTB PLEKHS1 PLA2G2D CDKN2A CELA1 PPA2 PIP4K2A SNRPB2 DMP1 RSL24D1 EIF1AX LCLAT1 TXLNG SH3BP2 CERCAM NR2F1 ATXN10 LRBA DPEP2 ZRSR2 BRF2 TBX19 PRM1 PTPRH ABCG2 THEMIS CCNYL1 KLHL13 TBCA SNRNP70 BHLHE40 AGAP4 ERCC6L PLS1 EPHA4 USP11 DIPK2B NEDD4 COQ7 DEK ITPR1 NIPAL3 MAPKAP1 RNF44 SPP1 CLASP2 ATP6V1B1 COPS7A EEFSEC PUDP ST6GAL1 PPM1A ATP1B4 MRGPRX3 CENPV OTOR IL13RA2 FSD1 TEX12 EVPL ADIPOQ FCGR2A SELENOM RSAD1 STX16 ZNF112 FIP1L1 DBR1 CNTNAP3 SP140 GTF2A1L TMCO4 CNTD1 TMC2 HSD17B13 N4BP1 HINT3 PRRX1 GRIK4 FLNB CNGB3 SPDYC GPR25 SHTN1 SPOCD1 ST3GAL4 CA5B MELTF ZC2HC1C LTBP4 SPACA4 TBC1D23 PIN4 COX6B1 GPM6B EPB41 CFAP95 ALS2 ZNF507 SPP2 CA5A RGS16 TTC39C HOXD9 TLDC2 ZFYVE27 RENBP UBIAD1 DNAH1 HEY1 MYL7 DIAPH2 C19orf67 HUWE1 CDC42 ZNHIT6 G6PC2 PFN3 GCNT2 SIL1 SDC4 CDK2 MEIS1 GJA3 SATB2 CCDC32 SDC1 SLC12A8 AKAP13 LMAN2 LAMC2 PDP2 NDP ID1 PAK1 BDP1 GLCE ATP6V0D2 VWA8 PCARE TIMP4 LMBR1 EFNA1 BBS4 CMSS1 ASB17 FURIN SLC16A5 LIX1 RTF2 DCUN1D4 TMEM91 SLC39A14 PTPRK ZNF597 MYOZ2 STPG2 SMG7 ACTR10 DDN PTPRE RBBP6 CMTM2 WDFY1 FIGN PAPOLA CDK16 SMAD3 SLC5A3 CXorf38 CEP85 YEATS4 CEP135 RGS14 CSF3 EVL ETS1 CLDN20 ALPK2 TRIM62 KAZALD1 SMTN PHLDA2 CFI RGR SHCBP1L PRSS8 RAB9A PRM2 ATP5MF CATSPER1 OAS3 GIPC3 GRHL2 PIR RNF138 C1orf116 TBC1D15 KCNAB2 SHMT2 MNAT1 ACSL4 TACC2 CD14 RNASEL METTL27 E2F5 GJC1 TMCO6 MBNL3 PLCXD1 MORC2 IL18 IARS2 NKX6-2 CYP46A1 MICAL2 FAM209A ADAM12 ZNF385B SCML1 RBSN FAM181A DIRAS3 ZNF517 RLF CATSPERB FILIP1L ATF3 MIEN1 HIGD1B TLR10 HOXD3 HM13 SNX10 FCRLB KCNG2 CDHR1 NR0B2 ATXN7L1 SPMIP5 SLC60A2 BRMS1L ZNF678 RGN CTSS ETAA1 NRAP INPP5J ZNF789 PPP1R36 PCSK6 RABEPK GSTA2 FBN2 PKD2L2 GCHFR MSX1 CSRNP1 PLEK POLD3 TOMM7 RPS4X CNBD1 IL31 BFSP1 MB ENTREP1 ENTPD6 TIMP2 KPNA3 BCLAF3 LAMP2 HTATIP2 FBXO28 SMNDC1 MEF2A LZTS1 KIRREL3 PLS3 PTBP3 NRN1 C10orf90 REL DYDC1 NSG2 SIRT5 ID3 PAIP1 QPCT SPATA7 FRZB GPR82 S100G SYNE3 MEIS2 ZC3H13 SH3KBP1 TFDP2 URI1 TNP1 BTBD3 PSKH2 RSAD2 TRIM28 DPYSL3 NMNAT2 DIS3L2 CREBRF MED14 PLEKHG6 PLA2G2A PABPC1L2A CPB2 HOXD10 EPCAM DNAJB6 RTL9 THY1 MPZL1 NR1H2 MECP2 MST1 FAM120C USP1 RPL17 CLEC14A HAS3 IFI16 PPP1R12B ANKK1 CMTM6 PIAS1 CLDN4 INTS8 DUSP21 ANXA2R NPRL2 SNAI1 ZBTB21 ASB9 SAMHD1 WDR70 MORC4 ZNF548 UTS2 AKIP1 NAPG NOL4L NAA10 LYPD5 JARID2 LYZ TEX261 UBA1 FAM13B HCFC1 FZD5 ECE1 RTP2 SPARCL1 CHIA STPG1 FHL1 ATPAF1 SPRY3 SPHK2 PLA2G1B
Column: 12864_2014_6396_MOESM22_ESM.xls-promoters_and_genes-symbol
Caption: datasets are present in Additional files 14, 15, 16, 17, 18, 19, 20, 21, **22**  Additional file 22: List of promoters and associated genes that are H3K27me3+ in fNSCs but not any type of BTSC (unique to fNSCs). (XLS 104 KB)

Genes (242): H2AC18 ANP32E FLRT1 DCPS BMP8B RPP21 ARL14EP PPIE ADAD2 STEEP1 TBL3 ZNF285 ZNF639 H2BC14 LIPA ZNF774 ALYREF MOB1B HINT3 ADAM10 UBE2R2 TBCA SLC37A3 GNL3L GTF3C6 TTLL1 DCTN1 DPH2 URI1 PPIC MRPL52 BIN3 SLC25A53 MGAT4A DIPK2A IFI16 FRMD4A MSRA ATP6AP2 CCDC15 TNNC2 PVR RPF1 EIF1AY TEX9 HOXC5 NFKBIZ CD83 IQGAP3 CA13 SLC36A4 TXN2 AP1M1 PARS2 BTBD9 CUL5 ABCB7 MREG PCDH18 RPP38 RPS6 ABCA7 PLK1 PGBD3 SLC17A7 MEN1 RBM41 WDR13 TAF1C NT5E IDS DNMBP DLL3 PLPBP TMEM177 KCNE4 ACAT1 IMMT RIOX1 RSPH4A CD274 WBP2 INTS5 KIAA0319 GATB TMEM126A SPA17 ZNF598 ZNF689 NFYC ACTL6A DONSON RPS3 ZNF35 SOX3 RPL36A CDC16 ELOVL1 CPAP DEGS1 UGGT2 SSR2 SCP2 RAB14 STIL NMRAL1 OMA1 MNS1 MTX2 OSMR SOX13 FAM133B ARL2BP CCDC6 CHML MYEF2 FAS IFT22 ZNF596 LYPLA1 NOL12 MEOX2 SNAP23 TLE6 CENPV UQCR11 HMOX2 MIGA1 MCM10 MYOF CCT2 PHOSPHO1 ANAPC11 DNA2 BTK CAND1 GPM6B CMTR2 NF2 IGBP1 VAMP1 PIN1 IGFBP5 EBP LAMA4 CERKL ELP6 GAL3ST4 TMEM214 HMGN5 CUEDC2 MED18 ZNF41 DMAC2 PCSK1N PNKP MKNK1 RPL35 CREM RPS17 ZC3H18 HROB HOXC6 ERCC1 PRKAB1 UPF3B PPP1R2 DIXDC1 SPARC PUS7 SLC6A6 CHURC1 SPTSSA UBQLN2 SNU13 NOD1 TEX2 GTSE1 NAXE DHRS13 AKNA ERCC6 ALG1 ADAMTS19 ACY1 RAD50 RPUSD3 LARS1 MACROD1 TNPO2 GGT7 PTDSS2 PBDC1 ZNF445 SGK1 CYREN ZNF23 C16orf89 PLA2G15 ERAP2 SH3BGRL ZNF839 AK7 H3C14 ABCC5 FAM156A IMPDH2 OCEL1 DDX19A IPO13 TRMO DAB1 DGUOK HOXC4 SIAE NMI RRP12 ZNF431 FUNDC1 TRIM16 ZC3H8 IFT56 NEK5 CMTM6 AKT2 MPHOSPH6 GIPC2 ZNF552 ZNF699 FBXW9 MAP3K4 TAF7 HLA-E FANCF PIAS1 CEP120 SNX21 TADA1 ACSS2 LRFN3 SRPX SFT2D3
Column: 12864_2014_6396_MOESM15_ESM.xls-promoters_and_genes-symbol
Caption: found in every BTSC vs fNSCs. Full datasets are present in Additional files 14, **15**  Additional file 15: List of promoters and associated genes that are H3K4me3+ in all BTSCs but not in fNSCs. (XLS 46 KB)

Paper: PMC4155105 (part 6 of 8)
